Paper: PMC10025909
Source: Rummagene, which extracts columns of genes from supplementary tables. Genes are given as human symbols even where the study used another organism, and not in the table's order.

Column: main.nxml--code
Caption: as the ultimate potential land for Eragrostis tef Zucc production (Fig. 4, Fig. 5; **Table 5**)  Areal distribution of high suitability sub-districts for Eragrostis tef Zucc (a) and Hordeum Vulgare L. (b) in haK1K2K3K4K5K6K7K8K9K10K11K12K13K14K15K16K17K18K19K20K21K22K23K24K25K26K27K28K29K30K31K32K3336,298
Genes (21): KRT1, KRT10, KRT14, KRT15, KRT16, KRT17, KRT18, KRT19, KRT20, KRT23, KRT24, KRT25, KRT26, KRT27, KRT3, KRT31, KRT32, KRT4, KRT5, KRT7, KRT9
